Paper: PMC5406897
Source: Rummagene, which extracts columns of genes from supplementary tables. Genes are given as human symbols even where the study used another organism, and not in the table's order.

Column: 12014_2017_Article_9149.nxml--Symbol
Caption: available options, were as follows: (1) Human species; (2) All molecule types; (3) Blood; (**4**)  Selected candidate biomarkers by IPA biomarker filter analysisAPCSAPOA4FGBIGFBP2LBPLYZMGMT
Genes (7): APOA4, LBP, IGFBP2, FGB, MGMT, LYZ, APCS
